Source: Rummagene, which extracts columns of genes from supplementary tables. Genes are given as human symbols even where the study used another organism, and not in the table's order.

Genes (8): CDH11, DENND1A, FASTKD2, FCHO2, ROCK1, SRRM1, TAGLN2, ZC3H18
Column: ijms-23-09673.nxml--Gene_Symbol
Caption: that were differentially expressed between the control and chrysin-treated tumor tissues are shown in **Table 1**  Differentially expressed proteins between control and chrysin-treated tumor tissuesSRRM1TAGLN2FCHO2DENND1AZC3H18CDH11FASTKD2ROCK1

Paper: PMC9456301
